Paper: PMC12317381 (part 5 of 5)
Gene lists read by software from the paper's tables and supplementary files (Rummagene). Names were converted to human gene symbols, whatever the organism studied; row order is not kept.

Column: CAS-116-2317-s002.xlsx-Table_S1_Gene_Effect-Unnamed_42
Genes (881): AAMP AARS1 ABCB7 ABCE1 ABCF1 ABT1 ACTL6A ACTR10 ACTR1A ACTR2 AFG3L2 AHCTF1 AIRIM AK6 ALDOA ALG11 ALG2 ALYREF ANAPC1 ANAPC10 ANAPC11 ANAPC15 ANAPC2 ANAPC4 ANAPC5 ANKLE2 AQR ARCN1 ARL2 ARMC7 ATP2A2 ATP5MF ATP6AP2 ATP6V0C ATP6V0D1 ATP6V1A ATP6V1B2 ATP6V1C1 ATP6V1E1 ATP6V1F ATR AURKA AURKB BANF1 BCAS2 BCL2L1 BIRC5 BRD4 BRF1 BRF2 BRIX1 BUB1B BUB3 BUD23 BUD31 BYSL CACTIN CARS1 CCNA2 CCNH CCNK CCT2 CCT3 CCT4 CCT5 CCT6A CCT7 CCT8 CDC123 CDC16 CDC20 CDC23 CDC27 CDC37 CDC42 CDC45 CDC5L CDC6 CDC7 CDC73 CDCA8 CDK1 CDK4 CDK7 CDK9 CDT1 CEBPZ CENATAC CENPC CENPK CENPN CENPW CFAP20 CFAP298 CHAF1A CHAF1B CHCHD4 CHD4 CHEK1 CHERP CHMP2A CHMP3 CHMP4B CHMP6 CIAO1 CIAO2B CIAO3 CINP CKAP5 CLNS1A CLP1 CLSPN CLTC CMPK1 CNOT3 COPA COPB1 COPB2 COPE COPS2 COPS4 COPS5 COPS6 COPZ1 CPSF1 CPSF2 CPSF3 CPSF4 CRCP CRNKL1 CSE1L CSNK2B CSTF3 CTCF CTDP1 CTNNBL1 CTR9 CWC22 DAD1 DARS1 DBF4 DBR1 DCTN5 DCTN6 DDB1 DDX10 DDX18 DDX19A DDX20 DDX21 DDX23 DDX41 DDX46 DDX47 DDX49 DDX54 DDX56 DDX59 DHDDS DHFR DHX15 DHX16 DHX33 DHX37 DHX8 DHX9 DIMT1 DKC1 DMAP1 DNAJC17 DNAJC8 DNAJC9 DONSON DPAGT1 DPH3 DROSHA DTL DTYMK DUT DYNC1H1 DYNC1I2 DYNLL1 DYNLRB1 ECD ECT2 EEF1B2 EEF2 EFTUD2 EIF1 EIF1AD EIF1AX EIF2B2 EIF2B3 EIF2B4 EIF2B5 EIF2S1 EIF2S2 EIF2S3 EIF3A EIF3B EIF3D EIF3F EIF3G EIF3I EIF4A1 EIF4A3 EIF4E EIF4G1 EIF5 EIF6 ELL ELOC ELP4 EMC3 EP400 EPC2 EPRS1 ERCC3 ERH ESPL1 ETF1 EWSR1 EXOSC2 EXOSC3 EXOSC6 EXOSC8 EXOSC9 FAM133B FARSB FAU FBXO5 FCF1 FDXR FEN1 FLI1 FNTA FSAF1 FURIN GABPA GAPDH GARS1 GBF1 GEMIN5 GEMIN6 GFER GGPS1 GINS1 GINS2 GINS4 GNAQ GNL2 GNL3 GPKOW GPN1 GPN2 GPN3 GRPEL1 GSPT1 GTF2A2 GTF2B GTF2E1 GTF2E2 GTF2H1 GTF3A GUK1 H2AC15 H2AC17 H2AZ1 H2BC11 H2BC4 H2BC6 H3-3A HARS1 HAUS1 HAUS3 HAUS4 HAUS5 HAUS6 HAUS8 HCFC1 HEATR1 HINFP HMGCS1 HNRNPH1 HNRNPK HNRNPL HNRNPM HSPA8 HSPA9 HSPD1 HSPE1 HYOU1 IARS1 IFITM3 IGBP1 IGF1R IK ILF2 ILF3 IMP3 IMP4 INCENP INTS11 INTS2 INTS3 INTS7 INTS8 INTS9 IPO11 IPO13 IPO7 ISCU ISG20L2 ISY1 KANSL2 KANSL3 KARS1 KAT8 KIF11 KIF18A KIF23 KIN KPNB1 KRI1 KRR1 KTI12 LARS1 LETM1 LONP1 LRR1 LSG1 LSM11 LSM2 LSM3 LSM4 LSM5 LSM6 LSM7 LSM8 LTO1 LUC7L3 LYRM4 MAD2L1 MAD2L2 MAK16 MARS1 MASTL MAT2A MAX MCM2 MCM3AP MCM4 MCM5 MCM7 MDN1 MED11 MED14 MED20 MED21 MED28 MED30 MED31 MED4 MED6 MEPCE METAP1 METAP2 METTL16 MFAP1 MIS12 MIS18A MLST8 MMS22L MNAT1 MPHOSPH10 MRGBP MRPS21 MTBP MTOR MTREX MYC NAA50 NACA NAPA NAPG NARS1 NAT10 NCAPD2 NCAPG NCAPH NCBP1 NCBP2 NDC80 NEDD1 NEDD8 NELFA NELFB NFS1 NHP2 NIFK NIP7 NMD3 NOB1 NOL10 NOL6 NOL8 NOL9 NOP10 NOP16 NOP56 NOP58 NPLOC4 NRBP1 NRDE2 NRF1 NSF NSL1 NUBP1 NUDT21 NUF2 NUP133 NUP155 NUP160 NUP214 NUP85 NUP88 NUP93 NUS1 NUTF2 NVL OGT OIP5 ORC1 ORC6 OSGEP PABPC1 PABPN1 PAFAH1B1 PAK1IP1 PAXBP1 PCBP1 PCBP2 PCID2 PCNA PDCD11 PDCD2 PDCD7 PDPK1 PDRG1 PELO PELP1 PES1 PFDN2 PFDN6 PFN1 PGK1 PHB1 PHB2 PHF5A PKM PKMYT1 PLK1 PLK4 PLRG1 PMF1 PMPCA PMPCB PNO1 POLA1 POLA2 POLD1 POLD2 POLD3 POLE POLE2 POLR1A POLR1B POLR1C POLR1F POLR2B POLR2C POLR2D POLR2E POLR2F POLR2G POLR2H POLR2I POLR2K POLR2L POLR3A POLR3B POLR3C POLR3F POLR3H POLR3K POP1 POP4 POP5 PPA1 PPA2 PPAN PPIL2 PPP1CB PPP1R10 PPP1R12A PPP1R15B PPP1R8 PPP2R1A PPWD1 PRC1 PREB PRELID1 PRELID3B PRIM1 PRMT1 PRMT5 PRPF19 PRPF31 PRPF38A PRPF38B PRPF4 PRPF6 PRPF8 PSMA1 PSMA2 PSMA3 PSMA4 PSMA5 PSMA6 PSMA7 PSMB1 PSMB2 PSMB3 PSMB4 PSMB5 PSMB6 PSMB7 PSMC1 PSMC2 PSMC3 PSMC4 PSMC5 PSMC6 PSMD11 PSMD12 PSMD14 PSMD2 PSMD3 PSMD4 PSMD6 PSMD7 PSMG3 PSMG4 PTPMT1 PUF60 PWP1 PWP2 QARS1 RABGGTA RABGGTB RACGAP1 RACK1 RAD17 RAD21 RAD51 RAD9A RAE1 RAN RANGAP1 RBBP4 RBBP5 RBBP6 RBM14 RBM17 RBM22 RBM25 RBM39 RBM8A RBMX RBX1 RCC1 RCL1 RFC2 RFC3 RFC4 RFC5 RIOK1 RIOK2 RMP64 RNF168 RNGTT RNMT RNPC3 RPA1 RPA2 RPA3 RPAIN RPAP1 RPAP2 RPAP3 RPF2 RPL10A RPL11 RPL12 RPL13 RPL14 RPL17 RPL18 RPL18A RPL19 RPL22 RPL23 RPL24 RPL26 RPL27 RPL27A RPL3 RPL30 RPL31 RPL32 RPL35 RPL36 RPL37 RPL37A RPL38 RPL4 RPL5 RPL7 RPL7A RPL8 RPL9 RPLP0 RPLP1 RPP21 RPP38 RPP40 RPS11 RPS12 RPS13 RPS14 RPS15 RPS15A RPS16 RPS17 RPS18 RPS19 RPS20 RPS21 RPS23 RPS24 RPS25 RPS27A RPS28 RPS29 RPS3 RPS3A RPS4X RPS5 RPS6 RPS7 RPS8 RPS9 RRM1 RRM2 RRP12 RRS1 RSL1D1 RSL24D1 RTEL1 RTF2 RUVBL1 RUVBL2 SACM1L SAE1 SAP18 SAP30BP SARS1 SART1 SART3 SBNO1 SCFD1 SDAD1 SDE2 SDHC SEC13 SEC61A1 SEH1L SENP6 SEPHS2 SF1 SF3A1 SF3A2 SF3A3 SF3B1 SF3B2 SF3B3 SF3B4 SF3B5 SF3B6 SFPQ SHQ1 SIN3A SKP1 SLC35B1 SLC39A7 SLC7A6OS SLU7 SMC1A SMC2 SMC3 SMC4 SMG5 SMU1 SNAPC1 SNAPC2 SNAPC3 SNAPC4 SNAPC5 SNRNP200 SNRNP25 SNRNP27 SNRNP35 SNRNP70 SNRPA1 SNRPB SNRPC SNRPD1 SNRPD2 SNRPE SNRPF SNRPG SNU13 SNW1 SOD1 SON SPC24 SPC25 SPCS3 SPDL1 SPOUT1 SRBD1 SRCAP SRP19 SRP54 SRP9 SRSF1 SRSF11 SRSF2 SRSF3 SRSF7 SS18L2 SSRP1 SSU72 STAG1 STAMBP STN1 STX5 SUPT16H SUPT5H SUPT6H SYMPK TAF1B TAF1C TAF6 TAMM41 TANGO6 TARS1 TBCA TBCB TBCD TCP1 TDP2 TERF2 THAP1 THAP11 THG1L THOC2 THOC3 THOC5 THOC7 TICRR TIMELESS TINF2 TIPIN TMA16 TNPO3 TOMM40 TONSL TOP2A TOPBP1 TPR TPT1 TPX2 TRAIP TRAPPC11 TRAPPC3 TRAPPC8 TRIAP1 TRIM8 TRMT112 TRRAP TSG101 TSLIG1 TSR1 TSR2 TTC1 TTC27 TTI1 TUBA1B TUBB TUBG1 TUBGCP3 TUBGCP4 TUBGCP5 TUBGCP6 TUT1 TXNL4A TYMS U2AF1 U2AF2 U2SURP UBA1 UBA2 UBA52 UBE2I UBE2L3 UBE2M UBE2N UBL5 UBTF UFD1 UPF2 URB1 URB2 URI1 USP36 USP39 USP5 UTP15 UTP18 UTP20 UTP4 UTP6 UXT VARS1 VCP VPS25 VPS28 WARS1 WDHD1 WDR1 WDR12 WDR18 WDR3 WDR33 WDR43 WDR5 WDR55 WDR74 WDR75 WDR77 WDR82 WEE1 XAB2 XPO1 XRCC5 XRCC6 XRN1 YAE1 YARS1 YARS2 YBX1 YJU2 YKT6 ZBTB11 ZFC3H1 ZMAT2 ZMAT5 ZNF207 ZNHIT2 ZPR1

Column: CAS-116-2317-s002.xlsx-Table_S1_Gene_Effect-Unnamed_44
Genes (882): AAMP AARS1 ABCB7 ABCE1 ABT1 ACTL6A ACTR10 ACTR2 ADSL ADSS2 AFG2B AFG3L2 AHCTF1 AHCY AIRIM AKIRIN2 ALDOA ALG2 ALYREF ANAPC1 ANAPC10 ANAPC11 ANAPC2 ANAPC4 ANAPC5 ANKLE2 AQR ARCN1 ARIH1 ARL2 ARMC7 ATP2A2 ATP5F1B ATP5F1E ATP5MF ATP6V0C ATP6V0D1 ATP6V1A ATP6V1B2 ATP6V1C1 ATP6V1E1 ATP6V1F ATR AURKA AURKB BANF1 BCAS2 BIRC5 BMS1 BNIP1 BPTF BRD4 BRF1 BRF2 BUB1B BUB3 BUD23 BUD31 BYSL CARS1 CCNA2 CCND1 CCNH CCNK CCT2 CCT3 CCT4 CCT5 CCT6A CCT7 CCT8 CDAN1 CDC123 CDC16 CDC20 CDC23 CDC26 CDC27 CDC37 CDC45 CDC5L CDC6 CDC7 CDC73 CDCA8 CDK1 CDK4 CDK7 CDK9 CDT1 CENATAC CENPK CENPN CENPW CEP192 CEPT1 CFAP298 CHAF1B CHCHD1 CHD4 CHEK1 CHMP2A CHMP3 CHMP4B CHMP6 CIAO1 CIAO2B CIAO3 CIT CKAP5 CLNS1A CLP1 CNOT3 COPA COPB1 COPB2 COPE COPG1 COPS2 COPS4 COPS5 COPS6 COPZ1 COX17 COX5B COX7C CPSF1 CPSF2 CPSF3 CPSF4 CRCP CRNKL1 CSE1L CSNK2B CSTF3 CTCF CTDP1 CTNNBL1 CWC22 CYCS DAD1 DAP3 DARS1 DBF4 DBR1 DCTN2 DCTN5 DCTN6 DDB1 DDX10 DDX18 DDX20 DDX24 DDX27 DDX41 DDX46 DDX47 DDX49 DDX54 DDX55 DDX56 DHDDS DHFR DHX15 DHX16 DHX33 DHX37 DHX8 DHX9 DIMT1 DKC1 DMAP1 DNAJA3 DNAJC17 DNAJC9 DONSON DPAGT1 DTL DTYMK DUT DYNC1H1 DYNC1I2 DYNLRB1 EBNA1BP2 ECD ECT2 EEF1G EEF2 EFTUD2 EIF2B2 EIF2B3 EIF2B4 EIF2B5 EIF2S1 EIF2S2 EIF2S3 EIF3A EIF3B EIF3D EIF3E EIF3F EIF3G EIF3I EIF3M EIF4A1 EIF4A3 EIF4E EIF5 EIF6 ELL ELOB ELOC EPRS1 ERCC3 ERH ESPL1 ESS2 ETF1 EWSR1 EXOSC3 EXOSC4 EXOSC6 EXOSC8 EXOSC9 FAM50A FARSB FAU FEN1 FNTA FOXD4 FTSJ3 GAPDH GARS1 GEMIN5 GGPS1 GGTLC2 GINS1 GINS2 GINS4 GMPS GNL2 GNL3 GOSR2 GPN1 GPN2 GPX4 GRPEL1 GTF2A2 GTF2B GTF2E1 GTF2E2 GTF2H1 GTF2H3 GTF2H4 GTF3A GTF3C1 GTPBP4 GUK1 H2AC15 H2AZ1 H2BC11 H2BC4 H2BC6 H3-3A HARS1 HAUS1 HAUS3 HAUS4 HAUS5 HAUS6 HCFC1 HEATR1 HINFP HJURP HMGCR HMGCS1 HNRNPC HNRNPK HNRNPL HSPA9 HSPD1 HSPE1 HYOU1 IARS1 IFITM3 IGBP1 IK ILF3 IMP3 IMP4 INCENP INTS1 INTS11 INTS2 INTS3 INTS5 INTS7 INTS8 INTS9 IPO7 IRS2 ISCA2 ISCU ISY1 KANSL1 KANSL2 KANSL3 KARS1 KAT8 KIF11 KIF23 KIN KPNB1 KRI1 KRR1 KRTAP4-2 LARS1 LIG1 LONP1 LRPPRC LRR1 LSM2 LSM3 LSM4 LSM5 LSM6 LSM7 LSM8 LTO1 LTV1 LUC7L3 LYRM4 MAD2L1 MAD2L2 MAK16 MARS1 MARS2 MASTL MAT2A MAU2 MBTPS1 MCM2 MCM3 MCM3AP MCM4 MCM5 MCM6 MCM7 MED11 MED14 MED17 MED20 MED22 MED27 MED28 MED29 MED30 MED31 MED4 MED6 MEPCE MFAP1 MIS12 MMS22L MRPL10 MRPL21 MRPL33 MRPL34 MRPL4 MRPL43 MRPL45 MRPL53 MRPL57 MRPS11 MRPS14 MRPS21 MRPS23 MTBP MTOR MTREX MVK MYC MZT1 NAA10 NAA50 NACA NAPA NARS1 NAT10 NCAPD2 NCAPG NCAPH NCBP1 NCBP2 NDC80 NDUFA11 NDUFA2 NDUFA6 NDUFA8 NDUFB10 NDUFB3 NDUFB4 NDUFB9 NDUFS5 NEDD1 NEDD8 NELFA NELFB NFS1 NIFK NIP7 NKAP NMD3 NOB1 NOL10 NOL6 NOL9 NOP14 NOP16 NOP2 NOP56 NOP58 NOP9 NPAT NPLOC4 NRDE2 NRF1 NSA2 NSF NUBP1 NUDT21 NUF2 NUP133 NUP160 NUP205 NUP214 NUP54 NUP85 NUP88 NUP93 NUS1 NUTF2 NVL NXF1 OGT OIP5 ORC1 ORC6 PABPN1 PAFAH1B1 PAICS PAK1IP1 PAM16 PCBP1 PCF11 PCID2 PCNA PDCD2 PDRG1 PELO PES1 PFDN2 PFDN6 PGD PGK1 PHB1 PHB2 PHF5A PKM PKMYT1 PLK1 PLK4 PLRG1 PMF1 PMPCB PNN PNPT1 POLA1 POLA2 POLD1 POLD2 POLD3 POLE POLE2 POLR1A POLR1B POLR1C POLR1F POLR2B POLR2C POLR2D POLR2E POLR2F POLR2G POLR2H POLR2I POLR2K POLR2L POLR3A POLR3B POLR3C POLR3F POLR3H POLR3K POP1 POP5 PPAN PPAT PPIA PPIL2 PPIL4 PPP1CB PPP1R10 PPP1R11 PPP1R8 PPP4C PPWD1 PRC1 PREB PRELID1 PRIM1 PRMT1 PRMT5 PRPF19 PRPF31 PRPF38A PRPF38B PRPF4 PRPF8 PSMA1 PSMA2 PSMA3 PSMA4 PSMA5 PSMA6 PSMA7 PSMB1 PSMB2 PSMB3 PSMB4 PSMB5 PSMB6 PSMB7 PSMC1 PSMC2 PSMC3 PSMC4 PSMC5 PSMC6 PSMD1 PSMD11 PSMD12 PSMD13 PSMD14 PSMD2 PSMD3 PSMD4 PSMD6 PSMD7 PSMG3 PUF60 PWP2 QARS1 RABGGTA RABGGTB RACGAP1 RACK1 RAD17 RAD21 RAD51 RAD9A RAE1 RAN RANGAP1 RARS2 RBBP4 RBBP5 RBBP6 RBM14 RBM17 RBM19 RBM22 RBM25 RBM39 RBM8A RBMX RBX1 RCC1 RCL1 RFC2 RFC3 RFC4 RFC5 RINT1 RIOK1 RIOK2 RMI1 RMP64 RNGTT RNMT RNPC3 RPA1 RPA2 RPA3 RPAP1 RPL10A RPL11 RPL12 RPL13 RPL14 RPL17 RPL18 RPL18A RPL19 RPL23 RPL24 RPL26 RPL27 RPL27A RPL3 RPL30 RPL31 RPL32 RPL35 RPL36 RPL37 RPL37A RPL38 RPL4 RPL5 RPL7 RPL7A RPL8 RPL9 RPLP0 RPLP1 RPLP2 RPP21 RPP40 RPS11 RPS12 RPS13 RPS14 RPS15 RPS15A RPS16 RPS17 RPS18 RPS19 RPS20 RPS21 RPS23 RPS24 RPS25 RPS27A RPS28 RPS29 RPS3 RPS3A RPS5 RPS6 RPS7 RPS8 RPS9 RRM1 RRM2 RRP12 RRP9 RSL1D1 RSL24D1 RTF2 RUVBL1 RUVBL2 SAE1 SAP18 SAP30BP SARS1 SART1 SART3 SBNO1 SCAP SCFD1 SDAD1 SDE2 SDHB SDHC SEC13 SEC61A1 SEH1L SEPSECS SETD1A SF1 SF3A1 SF3A2 SF3A3 SF3B1 SF3B2 SF3B3 SF3B4 SF3B5 SF3B6 SFPQ SKP1 SLC35B1 SLC39A7 SLC7A6OS SLU7 SMC1A SMC2 SMC3 SMC4 SMG5 SMNDC1 SMU1 SNAPC1 SNAPC2 SNAPC3 SNAPC4 SNAPC5 SNF8 SNRNP200 SNRNP25 SNRNP27 SNRNP35 SNRNP70 SNRPA1 SNRPB SNRPC SNRPD1 SNRPD2 SNRPE SNRPF SNRPG SNU13 SNW1 SOD1 SON SPC24 SPC25 SPCS3 SPDL1 SPOUT1 SPRTN SRBD1 SRCAP SRP19 SRP54 SRP9 SRRT SRSF1 SRSF11 SRSF2 SRSF3 SRSF7 SS18L2 SSRP1 SSU72 STX18 STX5 SUPT16H SUPT5H SUPT6H SYF2 SYMPK TAF1C TAF6 TAF8 TANGO6 TARDBP TARS1 TBCA TBCB TBCD TBL3 TCP1 TERF2 TFIP11 THAP1 THAP11 THOC1 THOC2 THOC3 THOC5 THOC7 TICRR TIMELESS TIMM10 TINF2 TNPO3 TOMM22 TONSL TOP2A TOP3A TOPBP1 TPX2 TRAIP TRAPPC1 TRAPPC11 TRAPPC3 TRAPPC8 TRMT112 TRNT1 TRPM7 TRRAP TSEN34 TSG101 TSLIG1 TSR1 TSR2 TTC1 TTC27 TTF2 TTI1 TUBA1B TUBB TUBG1 TUBGCP2 TUBGCP3 TUBGCP4 TUT1 TXN TXNL4A U2AF1 U2AF2 U2SURP UBA1 UBA2 UBA52 UBE2I UBE2M UBE2N UBL5 UBTF UFD1 UPF1 UPF2 UQCRC2 URI1 USP36 USP39 USP5 UTP15 UTP18 UTP20 UTP4 UTP6 VARS1 VCP VIRMA VPS25 VPS28 WARS1 WDHD1 WDR1 WDR12 WDR3 WDR33 WDR43 WDR5 WDR55 WDR74 WDR75 WDR77 WDR82 WEE1 XAB2 XPO1 XRCC5 XRCC6 YARS1 YARS2 YBX1 YJU2 YKT6 YRDC ZBTB11 ZFC3H1 ZMAT2 ZNF207 ZNF407 ZNHIT2 ZPR1

Column: CAS-116-2317-s002.xlsx-Table_S1_Gene_Effect-Unnamed_46
Genes (949): AAMP AARS1 AARS2 ABCB7 ABCE1 ABT1 ACSL3 ACTL6A ACTR10 ACTR1A ACTR2 ACTR6 AFG2B AFG3L2 AIRIM AK6 AKIRIN2 ALDOA ALG11 ALG13 ALG2 ALYREF ANAPC1 ANAPC10 ANAPC11 ANAPC2 ANAPC4 ANAPC5 ANKLE2 AQR ARCN1 ARIH1 ARL2 ARMC7 ATP2A2 ATP5F1B ATP5F1E ATP5ME ATP5MF ATP6V0B ATP6V0C ATP6V0D1 ATP6V1A ATP6V1B2 ATP6V1C1 ATP6V1E1 ATP6V1F ATR AURKA AURKB BANF1 BCAS2 BIRC5 BMS1 BOP1 BRF1 BRF2 BRIX1 BUB1B BUB3 BUD23 BUD31 BYSL CARS1 CCNA2 CCND1 CCNH CCNK CCT2 CCT3 CCT4 CCT5 CCT6A CCT7 CCT8 CDAN1 CDC123 CDC16 CDC20 CDC23 CDC27 CDC37 CDC45 CDC5L CDC6 CDC7 CDC73 CDCA8 CDK1 CDK4 CDK7 CDK9 CDT1 CEBPZ CENATAC CENPK CENPN CENPW CEP192 CFAP20 CFAP298 CHAF1B CHCHD4 CHEK1 CHMP2A CHMP3 CHMP4B CHMP6 CIAO1 CIAO2B CIAO3 CKAP5 CLNS1A CLP1 CLSPN CLTC CNOT3 COG3 COPA COPB1 COPB2 COPE COPS2 COPS5 COPS6 COPZ1 COQ4 CPSF1 CPSF2 CPSF3 CPSF4 CRCP CRNKL1 CSE1L CSNK2B CSTF3 CTCF CTDP1 CTNNBL1 CTU2 CWC22 DAD1 DAP3 DARS1 DBR1 DCTN2 DCTN5 DCTN6 DDB1 DDOST DDX10 DDX18 DDX20 DDX21 DDX23 DDX42 DDX46 DDX47 DDX49 DDX54 DDX56 DDX59 DHDDS DHPS DHX15 DHX16 DHX33 DHX37 DHX8 DHX9 DIMT1 DKC1 DMAP1 DNAJA3 DNAJC17 DNM1L DNM2 DONSON DPAGT1 DPH3 DTL DUT DYNC1H1 DYNC1I2 DYNLL1 DYNLRB1 EARS2 ECD EEF1G EEF2 EFTUD2 EIF1AD EIF1AX EIF2B2 EIF2B3 EIF2B4 EIF2B5 EIF2S1 EIF2S2 EIF2S3 EIF3A EIF3B EIF3D EIF3E EIF3F EIF3G EIF3I EIF4A1 EIF4A3 EIF4E EIF5 EIF5A EIF6 ELAC2 ELL ELOB ELP1 ELP3 ELP5 ELP6 EMC1 ENO1 EP400 EPRS1 ERCC3 ERH ESPL1 ETF1 EWSR1 EXOSC2 EXOSC3 EXOSC4 EXOSC6 EXOSC7 EXOSC8 EXOSC9 FAM50A FARSB FAU FBL FBXO5 FCF1 FDXR FEN1 FLI1 FXN GAPDH GARS1 GEMIN5 GEMIN6 GFER GGPS1 GGTLC2 GINS1 GINS2 GINS3 GINS4 GNL2 GNL3 GNL3L GPN1 GPN2 GPS1 GRPEL1 GTF2A2 GTF2B GTF2E1 GTF2E2 GTF2H3 GTF3A GTF3C1 GTPBP4 GUK1 H2AC15 H2AC16 H2BC11 H2BC4 H2BC9 H3-3A HARS1 HAUS1 HAUS3 HAUS4 HAUS5 HAUS6 HAUS7 HCFC1 HDAC3 HEATR1 HINFP HJURP HNRNPC HNRNPH1 HNRNPK HNRNPL HNRNPM HNRNPU HSPA8 HSPA9 HSPD1 HSPE1 HUWE1 HYOU1 HYPK IARS1 IFITM3 IGBP1 IK ILF2 IMP3 IMP4 INTS11 INTS3 INTS7 INTS8 INTS9 IPO11 IPO13 IRS4 ISCA2 ISCU ISG20L2 ISY1 KANSL2 KANSL3 KARS1 KAT8 KCMF1 KIF11 KIF23 KIN KPNB1 KRI1 KRR1 KTI12 LARS1 LAS1L LETM1 LONP1 LRPPRC LRR1 LSG1 LSM2 LSM3 LSM4 LSM5 LSM6 LSM7 LSM8 LTO1 LUC7L3 LYRM4 MAD2L1 MAD2L2 MAGOH MAK16 MARS1 MARS2 MASTL MAT2A MCM2 MCM3 MCM3AP MCM4 MCM5 MCM6 MCM7 MDN1 MED11 MED14 MED20 MED22 MED28 MED30 MED31 MED6 MEPCE METAP1 METTL1 METTL17 MFAP1 MIPEP MIS12 MIS18A MLST8 MMS19 MMS22L MOCS3 MPHOSPH10 MRPL10 MRPL21 MRPL33 MRPL34 MRPL35 MRPL38 MRPL39 MRPL4 MRPL43 MRPL49 MRPL57 MRPS11 MRPS12 MRPS21 MRPS22 MRPS23 MRPS26 MRPS34 MRPS5 MRTO4 MSTO1 MTBP MTOR MTREX MYC MZT1 NAA10 NAA15 NAA50 NACA NAPA NARS1 NAT10 NCAPD2 NCAPG NCAPH NCBP1 NCBP2 NDC80 NDUFB9 NEDD1 NEDD8 NELFB NFS1 NHLRC2 NIFK NIP7 NMD3 NMT1 NOB1 NOC4L NOL10 NOL6 NOL7 NOL9 NOP14 NOP16 NOP56 NOP58 NOP9 NPLOC4 NR2C2AP NRDE2 NRF1 NSA2 NSF NSL1 NUBP1 NUDT21 NUF2 NUP133 NUP155 NUP160 NUP205 NUP214 NUP43 NUP50 NUP85 NUP88 NUP93 NUP98 NUS1 NUTF2 NVL NXF1 OGT OIP5 ORC1 ORC6 OSGEP PABPC1 PABPN1 PAFAH1B1 PAK1IP1 PAM16 PARS2 PCBP1 PCBP2 PCF11 PCID2 PCNA PDCD2 PDPK1 PDRG1 PELP1 PES1 PFDN2 PFDN6 PGK1 PHB1 PHB2 PHF12 PHF5A PKM PLK1 PLK4 PLRG1 PMF1 PMPCA PMPCB PNN PNPT1 POLA2 POLD1 POLD2 POLD3 POLE POLE2 POLR1A POLR1B POLR1C POLR1F POLR2B POLR2C POLR2D POLR2E POLR2F POLR2G POLR2H POLR2I POLR2K POLR2L POLR3A POLR3B POLR3C POLR3E POLR3F POLR3H POLR3K POP1 POP4 POP5 PPA1 PPAN PPIL2 PPIL4 PPP1R10 PPP1R11 PPP1R15B PPP1R8 PPP4C PPWD1 PRC1 PREB PRELID1 PRIM1 PRMT1 PRMT5 PRPF19 PRPF31 PRPF38A PRPF38B PRPF4 PRPF40A PRPF6 PRPF8 PSMA1 PSMA2 PSMA3 PSMA4 PSMA5 PSMA6 PSMA7 PSMB1 PSMB2 PSMB3 PSMB4 PSMB5 PSMB6 PSMB7 PSMC1 PSMC2 PSMC3 PSMC4 PSMC5 PSMC6 PSMD11 PSMD12 PSMD13 PSMD14 PSMD2 PSMD3 PSMD4 PSMD6 PSMD7 PSMG4 PTCD3 PTPMT1 PTPN23 PUF60 PWP2 QARS1 RABGGTA RABGGTB RACGAP1 RACK1 RAD17 RAD21 RAD51 RAD9A RAE1 RAN RANGAP1 RBBP4 RBBP5 RBBP6 RBBP8 RBM14 RBM17 RBM22 RBM25 RBM39 RBM8A RBMX RBX1 RCC1 RCL1 RFC2 RFC3 RFC4 RFC5 RHEB RIOK1 RMP64 RNF113A RNGTT RNMT RNPC3 ROMO1 RPA1 RPA2 RPA3 RPAIN RPAP1 RPAP2 RPF2 RPL10A RPL11 RPL12 RPL13 RPL14 RPL17 RPL18 RPL18A RPL19 RPL22 RPL23 RPL24 RPL26 RPL27 RPL27A RPL3 RPL30 RPL31 RPL32 RPL35 RPL36 RPL37 RPL37A RPL38 RPL4 RPL5 RPL7 RPL7A RPL8 RPL9 RPLP0 RPLP1 RPLP2 RPP21 RPP38 RPP40 RPS11 RPS12 RPS13 RPS14 RPS15 RPS15A RPS16 RPS17 RPS18 RPS19 RPS20 RPS21 RPS23 RPS24 RPS25 RPS27A RPS28 RPS29 RPS3 RPS3A RPS4X RPS5 RPS6 RPS7 RPS8 RPS9 RRM1 RRM2 RRP12 RRP9 RRS1 RSL1D1 RSL24D1 RTEL1 RTF2 RUVBL1 RUVBL2 SACM1L SAE1 SAP30BP SARS1 SART3 SASS6 SBDS SBNO1 SCAP SCFD1 SDAD1 SDE2 SEC13 SEC61A1 SEH1L SENP6 SEPSECS SF1 SF3A1 SF3A2 SF3A3 SF3B1 SF3B2 SF3B3 SF3B4 SF3B5 SF3B6 SFPQ SHQ1 SIN3A SKP1 SLC35B1 SLC39A7 SLU7 SMARCB1 SMARCE1 SMC1A SMC2 SMC3 SMC4 SMG5 SMG6 SMU1 SNAPC1 SNAPC2 SNAPC3 SNAPC4 SNAPC5 SNF8 SNRNP200 SNRNP25 SNRNP27 SNRNP35 SNRNP70 SNRPA1 SNRPB SNRPC SNRPD1 SNRPD2 SNRPE SNRPF SNRPG SNU13 SNW1 SOD1 SOD2 SON SPC24 SPC25 SPDL1 SPOUT1 SRBD1 SRCAP SRFBP1 SRP14 SRP19 SRP54 SRP9 SRSF1 SRSF11 SRSF2 SRSF3 SRSF7 SS18L2 SSRP1 SSU72 STX18 STX5 SUPT16H SUPT5H SUPT6H SUPV3L1 SYMPK SYS1 TAF1C TAF6 TAF8 TAMM41 TANGO6 TARDBP TARS1 TARS2 TBCA TBCB TBCD TBL3 TCP1 TEN1 TFIP11 THAP1 THAP11 THOC1 THOC2 THOC3 THOC5 THOC7 TICRR TIMELESS TIMM10 TIMM13 TIMM23 TIMM8A TINF2 TNPO3 TOMM22 TOMM40 TONSL TOP2A TOPBP1 TP53RK TPI1 TPR TPT1 TRAIP TRAPPC1 TRAPPC11 TRAPPC3 TRAPPC8 TRIAP1 TRMT112 TRNT1 TRRAP TSG101 TSLIG1 TSR1 TSR2 TTC1 TTC27 TTC4 TTF2 TTI1 TTI2 TUBA1B TUBB TUBG1 TUBGCP2 TUBGCP3 TUBGCP4 TUBGCP5 TUT1 TWNK TXNL4A TXNRD1 U2AF1 U2AF2 U2SURP UBA1 UBA2 UBA52 UBE2I UBE2M UBE2N UBL5 UBR4 UBTF UFD1 UPF1 UPF2 URB1 URI1 URM1 USP36 USP39 USP5 UTP15 UTP20 UTP23 UTP4 UTP6 UXT VARS1 VCP VIRMA VMA22 VPS25 VPS28 VPS52 VPS54 WARS1 WARS2 WDHD1 WDR1 WDR12 WDR18 WDR3 WDR33 WDR43 WDR5 WDR55 WDR74 WDR75 WDR77 WDR82 WEE1 XAB2 XPO1 XPO5 XRCC5 XRCC6 XRN1 XRN2 YARS1 YARS2 YBX1 YJU2 YKT6 ZBTB11 ZBTB35 ZMAT2 ZNF207 ZNHIT2

Column: CAS-116-2317-s002.xlsx-Table_S1_Gene_Effect-Unnamed_48
Genes (931): AARS1 ABCB7 ABCE1 ABT1 ACLY ACSL3 ACTL6A ACTR10 ACTR6 AFG2B AFG3L2 AIRIM ALDOA ALG11 ALG2 ANAPC1 ANAPC10 ANAPC11 ANAPC2 ANAPC4 ANAPC5 ANKLE2 AQR ARCN1 ARFRP1 ARIH1 ARL2 ARMC7 ATL2 ATP2A2 ATP5F1B ATP5F1D ATP5MF ATP6AP1 ATP6V0C ATP6V0D1 ATP6V1A ATP6V1B2 ATP6V1E1 ATP6V1F ATR AURKA AURKB BANF1 BCAS2 BIRC5 BNIP1 BRD4 BRF2 BRIX1 BUB3 BUD23 BUD31 BYSL CAPZB CCDC59 CCNA2 CCNH CCNK CCNL1 CCT2 CCT3 CCT4 CCT5 CCT6A CCT7 CCT8 CDC123 CDC16 CDC20 CDC23 CDC27 CDC37 CDC40 CDC45 CDC5L CDC6 CDC7 CDC73 CDCA5 CDCA8 CDIPT CDK1 CDK2 CDK7 CDK9 CDT1 CENATAC CENPA CENPE CENPK CENPM CENPN CENPW CFAP298 CFDP1 CHAF1A CHAF1B CHD4 CHEK1 CHERP CHMP2A CHMP4B CHMP6 CIAO3 CINP CKAP5 CLP1 CLSPN CLTC COG2 COG3 COG4 COG6 COG7 COG8 COPA COPB1 COPB2 COPE COPG1 COPS2 COPS3 COPS4 COPS5 COPS6 COPZ1 CPSF1 CPSF2 CPSF3 CPSF4 CRCP CRLS1 CRNKL1 CSE1L CSNK2B CSTF1 CSTF3 CTCF CTDP1 CTNNBL1 CWC22 DAD1 DARS1 DBF4 DBR1 DCTN5 DCTN6 DDB1 DDX10 DDX18 DDX20 DDX21 DDX23 DDX27 DDX41 DDX47 DDX49 DDX54 DDX55 DDX56 DDX59 DENR DGCR8 DHDDS DHPS DHX15 DHX16 DHX37 DHX8 DHX9 DKC1 DMAP1 DNAAF10 DNAJA3 DNAJC11 DNAJC17 DNAJC8 DNM2 DONSON DPAGT1 DSN1 DTL DUT DYNC1H1 DYNC1I2 DYNLRB1 DYRK1A ECD EED EEF1A1 EEF1G EEF2 EFTUD2 EIF1AD EIF1AX EIF2B1 EIF2B2 EIF2B4 EIF2B5 EIF2S1 EIF2S2 EIF2S3 EIF3A EIF3B EIF3D EIF3E EIF3F EIF3G EIF3H EIF3I EIF3M EIF4A3 EIF4E EIF5 EIF5A ELL ELP3 ELP5 ELP6 EMC3 EMC7 EPRS1 ERCC2 ERCC3 ERH ESPL1 ESS2 ETF1 EWSR1 EXOSC1 EXOSC2 EXOSC3 EXOSC4 EXOSC6 EXOSC8 FAM133B FARSA FARSB FAU FBL FBXO5 FCF1 FEN1 FIP1L1 GABPA GAPDH GARS1 GEMIN5 GEMIN6 GEMIN8 GET3 GET4 GFER GGPS1 GINS1 GINS2 GINS3 GNL2 GNL3 GOSR2 GPKOW GPN1 GPN2 GPN3 GRPEL1 GSPT1 GTF2A2 GTF2B GTF2E1 GTF2E2 GTF2F2 GTF2H1 GTF2H3 GTF3A GTPBP4 GUK1 H2AC15 H2BC11 H2BC15 H2BC4 H2BC9 H3-3A HARS1 HAUS1 HAUS3 HAUS4 HAUS5 HCFC1 HEATR1 HINFP HJURP HMGCS1 HNRNPC HNRNPH1 HNRNPK HNRNPL HNRNPM HNRNPU HSPA5 HSPA9 HSPD1 HSPE1 HYOU1 IARS1 IARS2 IGBP1 IK ILF2 INCENP INTS11 INTS13 INTS2 INTS3 INTS4 INTS5 INTS7 INTS8 INTS9 IPO13 IPO7 ISCU ISG20L2 KANSL1 KANSL2 KARS1 KAT8 KIF11 KIF23 KIN KNL1 KPNB1 KRTAP4-11 LARS1 LCE2C LRR1 LSM2 LSM3 LSM4 LSM5 LSM7 LSM8 LTO1 LTV1 LUC7L3 LYRM4 MAD2L1 MAD2L2 MAGOH MAK16 MARS1 MASTL MCL1 MCM2 MCM3AP MCM4 MCM5 MCM7 MDN1 MED11 MED14 MED17 MED18 MED20 MED22 MED27 MED28 MED29 MED30 MED31 MED4 MED6 MED7 MED8 METAP1 METTL16 MFAP1 MIMS1 MIS18A MIS18BP1 MMS22L MOB4 MPHOSPH10 MRPS21 MTBP MTOR MTREX MVK MYC MZT1 NAA10 NAA15 NAA50 NACA NAE1 NAPA NARS1 NCAPD2 NCAPG NCAPH NCBP1 NCBP2 NDC80 NEDD1 NEDD8 NFS1 NIFK NIP7 NKAP NLE1 NMD3 NMT1 NOL9 NOP16 NOP2 NOP56 NOP58 NPAT NPLOC4 NPM1 NRF1 NSA2 NSF NSL1 NSMCE3 NUDT21 NUF2 NUP133 NUP155 NUP160 NUP214 NUP43 NUP54 NUP85 NUP88 NUP93 NUP98 NUS1 NUTF2 NXF1 OGT OIP5 ORC6 OSGEP PABPC1 PABPN1 PAFAH1B1 PAK1IP1 PAM16 PCBP1 PCF11 PCID2 PCNA PCYT1A PDCD11 PDCD7 PDRG1 PELP1 PES1 PFDN2 PFDN6 PGK1 PHAX PHB1 PHB2 PHF5A PIK3C3 PLK1 PLK4 PLRG1 PMF1 PMPCB PNN POLA2 POLD1 POLD2 POLD3 POLE POLE2 POLR1A POLR1B POLR1C POLR1F POLR2B POLR2C POLR2D POLR2E POLR2F POLR2G POLR2H POLR2I POLR2L POLR3A POLR3B POLR3F POLR3H POLR3K POP1 POP4 POP5 PPAN PPIA PPIL1 PPIL2 PPP1CB PPP1R11 PPP1R12A PPP1R15B PPP1R7 PPP1R8 PPP4C PPWD1 PRC1 PREB PRELID1 PRELID3B PRIM1 PRMT1 PRMT5 PRPF19 PRPF31 PRPF38A PRPF38B PRPF4 PRPF40A PRPF6 PRPF8 PSMA1 PSMA2 PSMA3 PSMA4 PSMA5 PSMA6 PSMA7 PSMB1 PSMB2 PSMB3 PSMB4 PSMB5 PSMB6 PSMB7 PSMC2 PSMC3 PSMC4 PSMC5 PSMC6 PSMD1 PSMD11 PSMD12 PSMD13 PSMD14 PSMD2 PSMD3 PSMD4 PSMD6 PSMD7 PSMG3 PSMG4 PTPMT1 PTPN23 PUF60 PWP2 PYROXD1 QARS1 RAB18 RAB3GAP2 RAB6A RABGGTA RABGGTB RACGAP1 RACK1 RAD1 RAD17 RAD21 RAD51 RAD9A RAE1 RAN RANGAP1 RARS2 RBBP4 RBBP5 RBBP6 RBBP8 RBM14 RBM17 RBM22 RBM39 RBM48 RBM8A RBMX RBX1 RCC1 RFC1 RFC2 RFC3 RFC5 RFT1 RGP1 RIC1 RINT1 RIOK1 RMP24 RMP64 RNF113A RNF20 RNGTT RNMT RNPC3 RNPS1 ROMO1 RPA1 RPA2 RPA3 RPAIN RPAP1 RPF2 RPL10A RPL11 RPL12 RPL13 RPL13A RPL14 RPL15 RPL17 RPL18 RPL18A RPL19 RPL21 RPL23 RPL23A RPL24 RPL26 RPL27 RPL27A RPL3 RPL30 RPL31 RPL32 RPL35A RPL36 RPL37 RPL37A RPL38 RPL4 RPL5 RPL6 RPL7 RPL7A RPL7L1 RPL8 RPL9 RPLP0 RPLP1 RPLP2 RPN1 RPP14 RPP21 RPP30 RPP40 RPS10 RPS11 RPS12 RPS13 RPS14 RPS15 RPS15A RPS16 RPS17 RPS18 RPS19 RPS2 RPS20 RPS21 RPS23 RPS24 RPS25 RPS27A RPS28 RPS29 RPS3 RPS3A RPS4X RPS5 RPS6 RPS7 RPS8 RPS9 RPSA RRM1 RRM2 RRN3 RRP1 RRP12 RRP9 RSL1D1 RSL24D1 RTF1 RTF2 RUVBL1 RUVBL2 SACM1L SAE1 SAP30BP SARS1 SART1 SART3 SBNO1 SCAP SCFD1 SDAD1 SDE2 SEC13 SEC61A1 SEH1L SEM1 SENP6 SETD1A SF1 SF3A1 SF3A2 SF3A3 SF3B1 SF3B2 SF3B3 SF3B4 SF3B5 SF3B6 SFPQ SGO1 SIN3A SKIC8 SKP1 SKP2 SLC35B1 SLC39A7 SLC7A6OS SLU7 SMC1A SMC2 SMC3 SMC4 SMC5 SMG1 SMG5 SMG6 SMG7 SMU1 SNAPC1 SNAPC2 SNAPC3 SNAPC4 SNAPC5 SNF8 SNRNP200 SNRNP25 SNRNP35 SNRNP40 SNRNP70 SNRPA1 SNRPB SNRPD1 SNRPD2 SNRPD3 SNRPE SNRPF SNRPG SNU13 SNUPN SNW1 SOD1 SPC24 SPC25 SPCS2 SPCS3 SPDL1 SPOUT1 SRBD1 SRCAP SRP19 SRP54 SRP9 SRPRA SRSF1 SRSF11 SRSF2 SRSF3 SRSF7 SS18L2 SSRP1 SSU72 STX5 SUGT1 SUPT16H SUPT5H SUPT6H SYS1 TAF1C TAF2 TAF6 TAF8 TAFAZZIN TANGO6 TARDBP TARS1 TBCD TBL1XR1 TBL3 TCP1 TERF2 TGS1 THOC1 THOC2 THOC3 THOC5 THOC7 TICRR TIMELESS TIMM10 TIMM13 TIMM29 TINF2 TIPIN TMA16 TMEM167A TMEM258 TNPO3 TOE1 TOMM22 TOMM40 TONSL TOP2A TOP3A TOPBP1 TP53RK TPR TPX2 TRAPPC1 TRAPPC11 TRAPPC3 TRAPPC4 TRAPPC5 TRAPPC8 TRIAP1 TRMT112 TRMT5 TRNT1 TRRAP TSG101 TSLIG1 TSR1 TSR2 TTC1 TTC27 TTI1 TTI2 TUBA1B TUBB TUBG1 TUBGCP2 TUBGCP3 TUBGCP4 TUBGCP5 TXN TXNL4A TXNL4B U2AF1 U2AF2 U2SURP UBA1 UBA2 UBA52 UBE2I UBE2L3 UBE2M UBE2N UBL5 UBTF UFD1 UNC50 UPF1 UPF2 URI1 USP39 USPL1 UTP15 UTP20 UTP4 VARS1 VCP VMP1 VPS25 VPS28 VPS53 VPS54 WARS1 WBP11 WDR1 WDR12 WDR18 WDR3 WDR33 WDR36 WDR43 WDR70 WDR74 WDR75 WDR77 WDR82 WEE1 WTAP XAB2 XPO1 XRCC5 XRCC6 XRN2 YAE1 YARS1 YBX1 YEATS4 YIPF5 YJU2 YKT6 ZBTB11 ZBTB35 ZMAT2 ZMAT5 ZNF207 ZNHIT2 ZPR1 ZWINT
